Paper: PMC5560051
Gene lists read by software from the paper's tables and supplementary files (Rummagene). Names were converted to human gene symbols, whatever the organism studied; row order is not kept.

Column: v1.xml-TABLE_2-Nearest_gene
Genes (14): ADRA2A, C2CD4B, CRY2, FADS1, G6PC2, GCK, GCKR, GLIS3, IGF1, MTNR1B, PROX1, SLC2A2, SLC30A8, TCF7L2
